Paper: PMC4284037 (part 1 of 3)
Source: Rummagene, which extracts columns of genes from supplementary tables. Genes are given as human symbols even where the study used another organism, and not in the table's order.

Column: eji0044-1866-SD1.xlsx-vs_2h_at_4_C-Gene_Symbol
Caption: Supplementary
Genes (313): AAK1, ACOX1, ADAM10, AFG2B, AHNAK, AK2, ANAPC5, ANKRD10, ANKRD13A, ANXA1, AP2M1, AP2S1, API5, APOL6, ARF1, ARF3, ARHGDIB, ARHGEF1, ARID1A, ARID4A, ARPC1B, ASPM, ATP2C1, ATP6V0E1, ATRX, B3GALT2, BACH2, BBLN, BBX, BST2, BUB1, C5orf24, C6orf62, CAMTA1, CANX, CAPG, CAPZA2, CARD11, CAVIN2, CCDC34, CCDC90B, CCDC91, CCNA2, CCNE2, CCNI, CCNL1, CD48, CD69, CD82, CD99, CDCA5, CDCA7, CDK13, CDV3, CENPU, CFDP1, CFLAR, CHD3, CHTOP, CLIP1, CLU, CNOT6L, COPG1, COPZ1, CORO1C, CPEB4, CXCR3, CXCR6, CYFIP1, DAZAP2, DCAF17, DCAF5, DCAF7, DCXR, DDX17, DENND1B, DEPDC1B, DFFB, DGKA, DHPS, DHX9, DLGAP5, DLL1, DMXL1, DOCK11, DTL, DUSP1, EDEM1, EIF3C, EIF4B, EIF5A, ELK4, EMP3, ENDOD1, EPB41L2, ERGIC3, EXOC4, FADD, FBXL3, FBXO9, FGFR1OP2, FLOT2, FNBP4, FOS, FUS, FXR2, GADD45B, GANAB, GAPDH, GGNBP2, GNG11, GNRH1, GXYLT1, H2AC6, HAX1, HELB, HELLS, HINT3, HIVEP2, HLA-F, HMMR, HNRNPA3, HNRNPR, HNRNPUL2, HSP90AB1, HSP90B1, HSPA13, HSPB1, IER2, IKZF1, IL1A, IL2RG, IL6ST, ILK, ING3, INTS7, IQGAP2, ITCH, IWS1, JUN, KANSL1, KDM4B, KDM4C, KIAA2013, KIF11, KLF13, KLHL28, KLHL5, KMT2C, KPNA1, LGALS3, LIMS1, LMBR1, MAP2K6, MAP3K7CL, MBNL1, MCM5, MIER1, MKI67, MLLT10, MOB3C, MR1, MSL1, MT-ND2, MYDGF, MYO6, NAA15, NAA25, NAMPT, NAPEPLD, NCAPG, NDUFB6, NGLY1, NIPAL3, NKTR, NMT1, NONO, NR4A2, NSFL1C, NUB1, NUCKS1, NUMA1, NUSAP1, OAZ2, OGT, OSBPL3, OSBPL8, PARVG, PBX2, PCLAF, PDCD6IP, PDE4D, PDE7A, PDIA3, PDP1, PFN1, PHB2, PLS3, PMAIP1, PPTC7, PRKAG1, PRKAR2B, PSME4, PTPN13, PTPRC, PTPRCAP, QKI, R3HDM4, RAB18, RALGDS, RASA3, RASEF, RASGRP2, RASSF1, RBBP8, RBL2, RETREG3, RGCC, RGS18, RGS2, RIT1, RLIM, RNF213, RPL37A, RPS23, RPS24, RRM2, S100A11, SAMSN1, SART3, SDCCAG8, SEH1L, SEL1L, SEPTIN1, SETD2, SETD5, SH3BGRL3, SHCBP1, SKIC3, SLC20A1, SLC25A36, SLC38A1, SLC60A2, SMAD4, SMARCC2, SMC4, SNRK, SNRNP35, SNRPA, SP100, SP3, SPARC, SPEN, SPN, SPOP, SRGN, STAM2, STAT1, STING1, STK4, SUPT20H, SUZ12, TAP2, TBL1X, TCF12, TGFBR1, TIMP1, TIPE2, TMBIM1, TMED9, TMEM259, TMEM87A, TMF1, TOB1, TOP2A, TPP1, TRA, TRA2A, TRAPPC10, TSC22D1, TSC22D4, TTC9C, TUBB1, TYMS, U2SURP, UBA1, UBE2B, UBE2D3, UBE2Z, UBN1, UHMK1, UHRF1, UQCRC1, USP34, VPS35, WASL, WIPF1, XAF1, YLPM1, YPEL3, ZBTB1, ZBTB11, ZBTB20, ZBTB43, ZCCHC7, ZFAND6, ZNF160, ZNF182, ZNF207, ZNF493, ZNF557, ZNF638, ZWINT

Column: eji0044-1866-SD1.xlsx-vs_6h_at_4_C-Gene_Symbol
Caption: Supplementary
Genes (321): ACOT7, AK2, AKT3, ALCAM, ANAPC5, ANK3, ANKRD13D, ANKRD28, AP2S1, AP3M2, ARF1, ARF6, ARHGDIB, ARHGEF12, ARNT, ASPM, ASS1, ATF7IP, ATM, ATP6V0E1, B4GALT1, BACH2, BBX, BCAP29, BTG2, BUB1, C5orf24, C6orf62, CALM1, CANX, CAPNS1, CAPZA2, CAVIN2, CCDC34, CCDC90B, CCDC91, CCL5, CCNA2, CCNE2, CCNI, CD44, CD47, CD59, CD69, CD99, CDC27, CDC42, CDCA7, CDK13, CDKN2C, CDKN3, CDV3, CENPU, CEP55, CHCHD5, CHD2, CKS2, CLIP1, CNOT6L, COPG1, COPZ1, CPEB4, CTNNAL1, CWF19L2, CXCR6, CYCS, DCUN1D1, DCXR, DDX17, DDX50, DENND1B, DHX9, DLGAP5, DMXL1, DOCK11, DTL, DUSP1, DUSP2, DYNC2I1, E2F8, EDEM1, EED, EIF1, EIF3C, EIF4A1, EIF4B, EMP3, F5, FANCI, FBXO7, FBXO9, FDFT1, FEN1, FGFR1, FKBP1A, FNBP1, FNBP4, FOS, FOXP1, FUS, G3BP1, GAPDH, GINS2, GNAS, GNG11, GOLGA4, GPR19, GSPT1, GXYLT1, H2AC6, H2BC5, HBA2, HBB, HECTD1, HLA-DMA, HLA-DRA, HMMR, HNRNPL, HPGD, HSP90AB1, HSP90B1, IFNG, IKZF2, IL1A, IL6ST, JUN, JUNB, KANSL1, KIF11, KLHL28, KLHL29, KMT2A, KMT2C, KNL1, KPNA1, LARP7, LGALS1, LGALS3, LMNB1, LRRFIP1, LUC7L, MACF1, MAP2K6, MAP3K8, MAP4, MBNL1, MCM2, MCM5, MED17, METTL9, MORF4L2, MSI2, MYL6B, MYLIP, NAA15, NAA25, NAMPT, NCAPG, NDUFS4, NDUFS8, NFKBIA, NFKBIZ, NGLY1, NIBAN1, NKG7, NR1D2, NR4A2, NRDC, NSD1, NUB1, NUCKS1, NUF2, NUP58, NUSAP1, OCIAD1, OSTF1, PARP11, PCBP2, PCLAF, PDE7A, PDP1, PDS5B, PFN1, PGAP1, PGF, PGGHG, PGGT1B, PLK2, PLS3, PMAIP1, PPIA, PPP1CB, PRKAA1, PRKAR2B, PROK2, PSME4, PTP4A1, PTPRC, PTTG1, QKI, RAB18, RAD51, RAD51AP1, RAP1GDS1, RAP2A, RAP2B, RASEF, RBBP6, RBBP8, RBM14, RBM8A, REV3L, RGS18, RGS2, RLIM, RMC1, RNF103, RNF213, RPS27, RRM2, RTN4, S100A11, SAMSN1, SCAF4, SCML1, SDCCAG8, SDF2L1, SEL1L, SEPTIN7, SETD2, SF1, SGK1, SH3BGRL3, SHCBP1, SIVA1, SLC1A4, SLC20A1, SLC22A3, SLC25A36, SLC6A16, SMAD4, SNRPA, SNRPA1, SOCS3, SP100, SP3, SPARC, SPEN, SPTSSA, SRGN, SSBP1, ST7, STAT1, STAT3, STAT5B, STK4, STMN1, STRAP, STRBP, STXBP3, SUPT20H, SYS1, TAMM41, TAPBP, TASOR2, TCF12, TENT5C, TGFB1, TGFBR1, THADA, TIMP1, TLE4, TMEM259, TMEM87A, TMF1, TMT1A, TNPO1, TOB1, TOP2A, TOP6BL, TRA2A, TRAPPC10, TRIB1, TSC22D4, TTC3, TUBB1, TUBB2A, TULP4, TUT7, TYMS, U2SURP, UBE2B, UBE2D3, UBE2I, UBE2Z, UHRF1, UNK, UQCRC1, URGCP, USP10, USP34, VMP1, VPS35, VPS37A, WAC, WASL, WEE1, XAF1, YLPM1, YME1L1, ZBTB11, ZBTB20, ZCCHC2, ZCCHC7, ZDHHC2, ZFAND6, ZFC3H1, ZFYVE16, ZNF518A, ZNF678, ZWINT

Column: eji0044-1866-SD1.xlsx-vs_2h_at_RT-Gene_Symbol
Caption: Supplementary
Genes (1152): AASDHPPT, ABCD3, ABCE1, ABCG1, ABHD13, ABHD17B, ABRAXAS2, ACACB, ACOX1, ACTR2, ACVR1C, ACVR2A, ADAM10, ADRB2, ADTRP, AFG2B, AGFG1, AGGF1, AGPS, AHSA1, AIM2, AKT3, ALAS1, ALG10, ALG2, ALMS1, ALPK1, AMACR, AMMECR1L, ANK3, ANKRD13C, ANKRD46, ANXA1, AP2B1, AP3M1, AP3M2, APOL6, APPBP2, APTX, ARAP2, ARF1, ARID2, ARID4B, ARIH2, ARMC8, ARMCX3, ARMH3, ARPC1B, ARPC3, ARRDC3, ARRDC4, ASF1A, ASPH, ASPM, ASTE1, ATAD2, ATF6B, ATF7IP, ATF7IP2, ATG101, ATP10D, ATP6V1A, ATP6V1B2, ATP6V1C1, ATP6V1D, ATP8B1, ATXN3, AURKA, B3GALT2, B3GNT2, B4GALT1, BACH2, BAG4, BAZ2B, BBS10, BBS12, BBS7, BBX, BCL10, BCL2L13, BCOR, BET1, BICD2, BKGD, BLZF1, BPTF, BRD7, BROX, BRWD1, BST2, BTG1, BTG2, BTLA, BUB1, BUD13, C14orf119, C1GALT1C1, C21orf91, C2orf42, C3AR1, C3orf38, C6orf62, C7orf25, C9orf40, CACNA2D2, CALHM2, CAMK2D, CAND1, CAPRIN1, CAPZA2, CARD6, CCDC117, CCDC126, CCDC47, CCDC50, CCDC66, CCDC91, CCL28, CCNA2, CCNB1, CCNE2, CCNG2, CCNL1, CCPG1, CCR6, CCR9, CCT2, CD164, CD44, CD53, CD69, CD83, CDC14A, CDC42, CDC42EP3, CDK12, CDK13, CEACAM21, CEMIP2, CENPE, CENPF, CENPN, CENPQ, CEP126, CEP128, CEP135, CEP152, CEP162, CEP44, CEP55, CEP68, CEP76, CETN3, CFL2, CHAC2, CHAMP1, CHCHD4, CHD1L, CHD2, CHD6, CHD9, CHEK1, CHORDC1, CHPT1, CHST11, CIRBP, CISH, CKAP2, CKAP4, CKAP5, CKS2, CLASRP, CLCN3, CLDN12, CLEC2D, CLIC5, CLK4, CLN5, CLPX, CLTA, CLTC, CNOT7, CNST, COA7, COG5, COP1, COPA, COPB2, COPG1, COPS8, COX4I1, CPD, CPEB4, CPNE3, CPSF2, CPT2, CRIPT, CRKL, CRNKL1, CRTAM, CSAD, CSE1L, CSRNP1, CSTF1, CSTF2T, CTDSPL2, CTR9, CTTNBP2NL, CUL1, CUL3, CUZD1, CWF19L2, CXCR3, CXCR4, CXCR6, CYCS, CYSLTR1, DAPP1, DBR1, DCAF1, DCAF12, DCAF5, DCAF7, DCAF8, DCP2, DCPH1, DCUN1D1, DDHD1, DDIT4, DDX20, DDX23, DDX31, DDX50, DDX52, DEGS1, DENND1B, DENND2D, DENND4A, DEPDC1B, DHFR2, DHX36, DIP2B, DIPK1A, DIPK2A, DISP1, DLG1, DLGAP4, DLGAP5, DNAAF2, DNAJA1, DNAJB1, DNAJB4, DNAJB9, DNPEP, DOCK10, DSE, DTL, DTNBP1, DUSP1, DUSP2, DUSP4, DYNC1H1, DYNLL1, DYNLL2, DYNLT2, E2F6, E2F8, EAF2, ECT2, EDA, EED, EEF2K, EHD1, EIF1, EIF2B2, EIF2S1, EIF3M, EIF4A1, EIF4A3, EIF4E3, EIF4G3, EIF5, EIF5B, ELK4, ELOVL4, ELOVL6, EMC2, EME2, EMSY, ENC1, ENPP5, EOMES, EPB41L4A, EPC1, EPSTI1, ERGIC1, ERGIC2, ERLIN1, ERMN, ESS2, ETNK1, ETS1, EXOC5, EXOSC3, EYA3, EZH1, EZR, FAM114A2, FAM117B, FANCF, FANCI, FAR1, FAR2, FASLG, FASTK, FBXL3, FBXO22, FBXO28, FBXO3, FBXO30, FBXO32, FBXO33, FBXO45, FBXO5, FBXO7, FBXO8, FBXW12, FCF1, FDFT1, FEM1B, FEM1C, FEN1, FERRY3, FEZ2, FGFR1, FH, FHIT, FIGNL1, FNIP1, FOS, FOXP1, FPGT, FSAF1, FSD1L, FUCA1, FUS, FUT8, FXYD5, FYB1, FYCO1, G3BP1, GABARAPL1, GABBR1, GADD45A, GADD45B, GANAB, GAPVD1, GART, GCLM, GCSAM, GEMIN6, GGPS1, GGT7, GIMAP1, GIMAP4, GIMAP5, GIMAP6, GIMAP7, GIMAP8, GINS1, GINS2, GINS3, GLB1, GLG1, GLRX2, GLS, GMCL1, GMNN, GNAS, GOLGA4, GOLPH3L, GON7, GOSR1, GOSR2, GPATCH11, GPATCH2, GPBP1, GPR132, GPR18, GPR183, GPR68, GSKIP, GSPT1, GTF2A2, GTF2H1, GTF3C4, GYG1, GZMK, H1-10, H2AC6, H3-3B, HACD3, HAPSTR1, HAX1, HCCS, HEATR1, HEATR5B, HECA, HECTD1, HERC4, HIBCH, HINT1, HIVEP2, HMGB1, HMGCR, HMMR, HNRNPA0, HNRNPH2, HNRNPL, HNRNPLL, HNRNPM, HNRNPR, HNRNPUL2, HPGD, HRH4, HSBP1, HSPA13, HSPA4, HSPD1, HSPH1, HTATIP2, HYLS1, ID3, IDH1, IFNAR1, IFNGR1, IFRD1, IKBIP, IL16, IL18RAP, IL6ST, ING1, ING3, INIP, INTS5, IQGAP2, IREB2, IRF1, IRS2, ISOC1, ITGA4, ITGB1, ITPKB, JAK1, JAK2, JMJD1C, JRKL, JUN, JUNB, KBTBD2, KBTBD6, KBTBD7, KCTD6, KDELR2, KDM5B, KDM7A, KEAP1, KIF11, KIFBP, KLF7, KLF9, KLHL24, KLHL28, KLHL6, KLHL9, KMT2A, KMT5B, KRAS, KRR1, KTI12, LACTB, LACTB2, LAIR1, LAMTOR3, LARP7, LCMT2, LCOR, LEO1, LEPROTL1, LIG4, LIMA1, LIMS1, LIMS3, LIN7C, LMNB1, LONP2, LPAR5, LPAR6, LRIF1, LRIG2, LRR1, LRRC39, LRRFIP1, LYSMD3, LZTFL1, M6PR, MACF1, MAF, MAFF, MAN1A2, MANEA, MAP2K6, MAP3K8, MAP4K4, MAPK1, MARCHF7, MBNL2, MCM6, MDH1, ME2, MEAF6, MED13L, MED14, MED17, MED18, MED20, MED21, MED23, MED28, MED6, MED7, MED8, METTL13, METTL18, MEX3C, MFAP1, MFAP3, MGAT2, MGAT4A, MGME1, MID1IP1, MIER3, MINPP1, MKLN1, MLLT3, MLX, MLYCD, MMUT, MOAP1, MOB1A, MOB3A, MORC2, MORF4L2, MPHOSPH9, MPZL3, MRPL35, MRPL42, MRPL50, MRPS14, MRPS16, MSANTD4, MSH6, MSL1, MSMO1, MTHFD1, MTHFD2L, MTMR10, MTMR2, MTREX, MTRF1L, MYDGF, MYLIP, MYNN, MZT2B, N4BP2L2, NAA25, NAA30, NAA50, NABP1, NAMPT, NAP1L4, NAP1L5, NAPEPLD, NAT1, NBR1, NCAPG, NCBP1, NCK2, NCOA2, NCOA5, NCOR1, NDEL1, NDUFA5, NDUFAF1, NDUFAF5, NDUFS8, NECAP2, NETO2, NFATC3, NFE2L3, NFKBIA, NFKBIZ, NFXL1, NFYB, NGLY1, NGRN, NIPA2, NIPBL, NKAPD1, NKTR, NLN, NLRP3, NOAZFP, NOC3L, NOL7, NPAT, NPC1, NPEPL1, NR4A2, NRAS, NRBF2, NSL1, NSMAF, NUMBL, NUP133, NUP42, NUP50, NUP58, NUP62, NUSAP1, OARD1, ODC1, OGA, OGFOD1, OSBPL11, OSER1, OTULIN, OXR1, PABIR1, PAPOLA, PAQR8, PATJ, PBX2, PCGF5, PCIF1, PCLAF, PCMTD1, PCNA, PCSK5, PDAP1, PDCD6IP, PDCL, PDE12, PDHB, PDIA3, PDP1, PDS5B, PDSS1, PEF1, PELI1, PER1, PER3, PERP, PEX13, PGAP1, PGBD2, PGF, PGGHG, PHF20L1, PHF23, PHF3, PIGA, PIGF, PIGN, PIGV, PIK3C3, PIK3CG, PIM3, PKP2, PLAGL2, PLEKHA8, PLEKHF1, PLEKHG1, PLK2, PLK4, PLXDC1, PMAIP1, PNPLA8, POGK, POLD3, POLR1B, POMP, PPA2, PPBP, PPIA, PPIL1, PPM1D, PPP2R5C, PPP4R3B, PPP6R3, PRDX3, PREPL, PRKAA1, PRKACB, PRKAG2, PRKCH, PRMT6, PRP4K, PRPF38A, PRPF4, PRPF40A, PRR11, PSAT1, PSEN1, PSIP1, PSMD3, PSMD6, PSMD7, PSME4, PTAR1, PTBP1, PTCD1, PTP4A1, PTPN13, PTPRC, PTPRE, PURB, PUS10, PWWP2A, QKI, QNG1, QSER1, RAB10, RAB12, RAB18, RAB21, RAB33A, RAB33B, RAB39B, RAB4A, RAB8B, RABEP1, RABIF, RACGAP1, RAD1, RAD23B, RAD50, RAD51C, RAD54B, RALA, RALBP1, RALGDS, RANBP2, RAP1GDS1, RAP2A, RAP2B, RASA4, RASEF, RASGRP2, RBBP4, RBBP6, RBBP8, RBM12B, RBM15, RBM18, RBM33, RBM38, RBM4B, RBM5, RBM8A, RC3H2, RCHY1, RDH13, RDX, RELL1, REM2, RETREG3, REV3L, RFC3, RFK, RGS1, RGS18, RGS2, RHBDD1, RHOU, RICTOR, RIGI, RIN3, RIOK2, RIPK1, RIT1, RLIM, RMI1, RNF10, RNF103, RNF114, RNF14, RNF149, RNF19A, RNF20, RNF34, RNGTT, RNMT, RPE, RPL10, RPL23, RPL37A, RPP30, RPP38, RPRD1A, RPS15, RPS15A, RPS24, RRAS2, RRM1, RRM2, RSBN1, RSPRY1, RTN4, RTP4, RUNDC1, SAMD9, SAMSN1, SAR1B, SART3, SCAF11, SCAND1, SCD5, SCML1, SCML4, SDAD1, SEC61B, SEL1L, SELENOI, SELENOT, SENP6, SENP7, SERBP1, SETD5, SETX, SF3B1, SFPQ, SFT2D1, SFTPB, SFXN3, SGK1, SGO2, SGPP1, SGSM3, SH2D1A, SIVA1, SKIC8, SKP1, SLAIN2, SLAMF1, SLAMF6, SLC16A1, SLC1A4, SLC20A1, SLC22A3, SLC25A12, SLC25A36, SLC25A37, SLC26A2, SLC30A1, SLC35A5, SLC35B3, SLC35F5, SLC4A7, SLFN5, SMAD4, SMARCA5, SMARCC2, SMC1A, SMC2, SMC4, SMCO4, SNAPC3, SNRK, SNRPA1, SNRPB2, SNRPN, SNX1, SNX5, SOCS1, SOCS2, SOCS3, SOCS4, SON, SOS1, SOX6, SP3, SPAST, SPIN4, SPRTN, SPTBN1, SPTY2D1, SQSTM1, SREK1, SREK1IP1, SRGN, SRPK2, SRPRB, SRSF1, SRSF3, SRSF4, SS18, SSBP1, SSR1, ST8SIA1, ST8SIA4, STAM2, STAMBPL1, STAT3, STIP1, STK17A, STK38L, STK4, STMN1, STOM, STRAP, STX7, STXBP3, SUCLA2, SUGT1, SVBP, SYF2, SYTL3, TAF5, TAF9, TAGAP, TAP2, TAPT1, TARDBP, TBL2, TCEA1, TCP11L2, TECR, TEFM, TENT5C, TERF2, TFIP11, TGIF1, THAP2, THAP5, THNSL1, THUMPD3, TIGD1, TIGD7, TIPARP, TIPE2, TKT, TLE2, TMED5, TMED9, TMEM106B, TMEM131L, TMEM135, TMEM140, TMEM156, TMEM184C, TMEM187, TMEM250, TMEM259, TMEM33, TMEM60, TMEM63A, TMEM65, TMEM68, TMEM70, TMEM87A, TNFAIP3, TNFSF14, TNIK, TNPO1, TNRC6A, TOB2, TOP2A, TOR1AIP1, TOR1B, TOX4, TP53RK, TPM3, TRA2A, TRA2B, TRIM13, TRIM23, TRIM27, TRIM32, TRIM4, TRIP12, TRMT13, TRMT1L, TRNT1, TSC22D3, TSG101, TSLIG2, TSLIG3A, TSLIG3B, TSR1, TTC32, TTC33, TTC9C, TTI2, TUBB, TUBB2A, TXNDC17, TXNDC9, TYMS, U2AF1, U2SURP, UACA, UBA6, UBE2B, UBE2D3, UBE2I, UBE2W, UBE2Z, UBQLN1, UBTD2, UFL1, UFM1, UGP2, UHRF1, UMPS, USO1, USP15, USP19, USP34, USP38, USP46, USP47, USP53, UTP14C, UTP25, VEZT, VKORC1L1, VMA12, VPS13C, VPS13D, VPS35, VPS37A, VPS41, VTA1, WAC, WAPL, WBP4, WDCP, WDR1, WDR20, WDR33, WDR5B, WIPF1, WNK1, XRN2, YAE1, YARS2, YBEY, YIPF4, YIPF5, YLPM1, YME1L1, YRDC, YWHAE, YWHAG, YWHAH, YY1AP1, ZBED8L, ZBP1, ZBTB11, ZBTB20, ZBTB21, ZBTB24, ZBTB3, ZBTB38, ZC3H13, ZC3H14, ZCCHC10, ZCCHC2, ZCCHC7, ZDHHC11, ZDHHC21, ZFAND2A, ZFAND6, ZFP36L2, ZMYM3, ZNF101, ZNF12, ZNF134, ZNF140, ZNF148, ZNF160, ZNF175, ZNF180, ZNF184, ZNF189, ZNF2, ZNF200, ZNF217, ZNF222, ZNF226, ZNF227, ZNF230, ZNF24, ZNF253, ZNF260, ZNF267, ZNF274, ZNF304, ZNF322, ZNF33B, ZNF345, ZNF350, ZNF365, ZNF383, ZNF394, ZNF397, ZNF410, ZNF419, ZNF420, ZNF436, ZNF443, ZNF468, ZNF473, ZNF483, ZNF547, ZNF555, ZNF557, ZNF561, ZNF57, ZNF570, ZNF585A, ZNF594, ZNF611, ZNF614, ZNF615, ZNF638, ZNF639, ZNF641, ZNF75D, ZNF764, ZNF765, ZNF776, ZNF780A, ZNF786, ZNF8, ZNF823, ZNF830, ZNF91, ZNRF2, ZSCAN21, ZSCAN32
